Gene lists read by software from the paper's tables and supplementary files (Rummagene). Names were converted to human gene symbols, whatever the organism studied; row order is not kept.

Genes (23): ATR BAX BIRC2 BIRC3 CCNA2 CDK1 CHUK CUL2 CYCS EGLN3 HSP90AA1 MGST2 MSH2 MYLK3 NRAS PPP1CC PTEN ROCK1 SERPINB5 SOS2 SP100 TNFRSF10D TPR
Column: ncomms8353-s1.pdf-2-Gene_symbol
Caption: Supplementary InformationSupplementary Figures 1-9 and Supplementary Tables 1-6

Paper: PMC4507016
